Paper: PMC7359754
Gene lists read by software from the paper's tables and supplementary files (Rummagene). Names were converted to human gene symbols, whatever the organism studied; row order is not kept.

Column: v1.xml-Table_1-Gene_Symbol
Genes (17): NECTIN1 SUPT5H ARFGEF2 KCNH2 SNRNP35 CNNM2 GXYLT1 PODXL SLC30A3 CEBPB ZNF140 DHRS13 FBXO48 KCNA4 BCL2L15 ZNF554 OXSM
